Paper: PMC7111612
Gene lists read by software from the paper's tables and supplementary files (Rummagene). Names were converted to human gene symbols, whatever the organism studied; row order is not kept.

Column: mmc1.doc-0-mRNA_Symbol
Caption: Supplementary material
Genes (102): ACOX1 ALPK2 ARHGAP24 ARIH2 ATP5MG BAALC BDNF BPHL CALM3 CALR CCDC86 CCNJ CCNY CCT4 CDK2 CDKN2A CERS2 COX20 DDIT4 DFFA DHCR7 DSEL EAF1 EMC10 EMP2 ERO1A FAM53C GAPDH GDE1 GINS4 GLRX5 GNPDA2 GPAT4 HAPSTR1 HAS2 HAUS2 HEXIM1 HMGA2 HOXB3 HP1BP3 IGFBP5 IRF2BP2 ITPRIPL2 KPNB1 LASP1 MAP4K3 MAZ MDM2 MICAL2 MIF MSC MVP MYH11 NACC1 NFYC NQO1 NRP1 P4HB P4HTM PA2G4 PAGR1 PAIP2 PAPPA PARP2 PCBP1 PHB1 PHLDA1 PPP1R14B PRC1 PRDX2 PSMA3 PTPRK RAB1B RAB8A RASA1 RBM33 RBM4B RGMB RPS6 SAP30 SETD5 SLC16A1 SLC1A5 SLC35E1 SLC8A1 SVIL SYNM TBX2 THBS1 THUMPD3 TMEM161B TPM1 TRIM13 TRNAU1AP TRPA1 UBB UBE4A VCAN VIM VPS11 ZNF143 ZNFX1

Column: mmc1.doc-1-Symbol
Caption: Supplementary material
Genes (26): ALKBH5 CAPRIN1 DGCR8 EIF4A3 EWSR1 FMR1 FUS FXR1 FXR2 IGF2BP1 IGF2BP2 IGF2BP3 LIN28A LIN28B MOV10 PTBP1 PUM2 QKI SRSF1 TAF15 TIA1 TIAL1 TNRC6A U2AF2 UPF1 ZC3H7B
